Source: Rummagene, which extracts columns of genes from supplementary tables. Genes are given as human symbols even where the study used another organism, and not in the table's order.

Genes (65): ACTB, ACTN4, AK9, ALPL, ATP6AP2, ATP6V0D1, ATP6V1B2, BASP1, C12orf56, C1QA, CACNA2D2, CACNA2D3, CNTFR, CNTN1, DNM1, ECH1, ERLIN2, FYN, GAP43, GAPDH, GDI1, GFRA1, GFRA2, GNB1, GNB2, GNB4, GPC1, GPC2, IGLON5, IGSF21, KRT73, LDHB, LSAMP, MAPRE1, MAZ, MYH10, NBEAL1, OLFM1, OPCML, PAG1, PGAM1, PHB1, PPP1CA, PPT1, PSMA1, PSMA7, PSMD8, PTPRG, RPL10A, RPS3, RTN4R, SEMA7A, SFPQ, SLC25A5, SPTAN1, SPTBN1, STXBP1, THY1, TMTC2, TMUB1, TPGS1, TUBA1A, VCP, YWHAG, YWHAZ
Column: Table_1.docx-0-LSAMP
Caption: derived from Ppt1−/− brains, for 96 of the peptides, protein symbols could be assigned (**Supplementary Table S1**)  Click here for additional data file

Paper: PMC6424868
